Gene lists read by software from the paper's tables and supplementary files (Rummagene). Names were converted to human gene symbols, whatever the organism studied; row order is not kept.

Genes (64): MID1, MID2, PML, TRIM10, TRIM11, TRIM13, TRIM15, TRIM16, TRIM17, TRIM2, TRIM21, TRIM22, TRIM23, TRIM24, TRIM25, TRIM26, TRIM27, TRIM28, TRIM3, TRIM31, TRIM32, TRIM33, TRIM34, TRIM35, TRIM36, TRIM37, TRIM38, TRIM39, TRIM4, TRIM40, TRIM41, TRIM42, TRIM43, TRIM44, TRIM45, TRIM46, TRIM47, TRIM48, TRIM49, TRIM5, TRIM50, TRIM52, TRIM54, TRIM55, TRIM56, TRIM58, TRIM59, TRIM6, TRIM60, TRIM61, TRIM62, TRIM63, TRIM64, TRIM65, TRIM67, TRIM68, TRIM7, TRIM71, TRIM72, TRIM73, TRIM74, TRIM75, TRIM8, TRIM9
Column: 1471-2148-8-225.nxml--Unnamed_0
Caption: evolutionary analyses reported in this study we included the 68 genes listed in Table **1**  Human TRIM genes included in our studyaTRIM1TRIM2TRIM3TRIM4TRIM5TRIM6TRIM7TRIM8TRIM9TRIM10TRIM11TRIM13TRIM15TRIM17TRIM18TRIM19TRIM21TRIM22TRIM23TRIM24TRIM25TRIM26TRIM27TRIM28TRIM31TRIM32TRIM33TRIM34TRIM35TRIM36TRIM37TRIM38TRIM39TRIM40TRIM41TRIM42TRIM43TRIM45TRIM46TRIM47TRIM49TRIM50TRIM54TRIM55TRIM56TRIM58TRIM59TRIM60TRIM61TRIM62TRIM63TRIM64TRIM65TRIM67TRIM68TRIM71TRIM72TRIM73TRIM74TRIM75KIAA0129EBBPPYRINATDCDIPBKIAA0298RNF101RNF102

Paper: PMC2533329
